Source: Rummagene, which extracts columns of genes from supplementary tables. Genes are given as human symbols even where the study used another organism, and not in the table's order.

Genes (5): CD19, CD5, FCER2, PTPRC, SPN
Column: 41598_2021_86629_MOESM2_ESM.docx-0-Antibody
Caption: immunophenotyping using flow cytometry and a panel of well-characterized cell surface antibodies (Supplementary Table **S1**)  Supplementary Information 2

Paper: PMC8012387
